Paper: PMC5702585
Source: Rummagene, which extracts columns of genes from supplementary tables. Genes are given as human symbols even where the study used another organism, and not in the table's order.

Column: v1.xml-Table_2-TAA_gene_in_exome
Genes (10): COL3A1, MFAP5, LOX, FBN2, COL5A2, MYLK, MYH11, FBN1, COL5A1, CBS

Column: v1.xml-Table_2-TAA_gene_with_mutation
Genes (5): ACTA2, TGFBR1, TGFBR2, TGFB2, FBN1
